Source: Rummagene, which extracts columns of genes from supplementary tables. Genes are given as human symbols even where the study used another organism, and not in the table's order.

Genes (378): ZFR2, AZU1, ARHGEF7, TMEM132D, TP53I11, NDUFA9, ALKBH8, STX1B, TP53BP1, PANK2, ZNF675, CRTC1, VAC14, TRIM35, VPS53, CCDC144A, DLG4, BOLA2, HK1, SIRT3, LRFN1, PPP1R16A, ZNF484, ZFP64, PGP, MGRN1, GNRH2, DLEU7, BSPRY, WDR25, SARM1, SBNO1, FAM174B, UBE2O, TSPAN9, FIBCD1, BCL2L10, GRP, DOC2A, RABL6, FASTKD5, SKA1, TUBB8, HDX, PRKAG2, CSNK1G2, INCENP, GLYR1, RTF1, SRP54, PAFAH1B3, GDAP1, LYSMD2, NUP93, ULK1, MEX3B, SLN, SLX4, LINGO3, CDH22, TLNRD1, SNAP25, DNAJC9, KATNB1, NECAB3, TLE5, KISS1R, SULT4A1, UBOX5, SUMO3, ING3, KAZALD1, ATP6V1C1, RAB2B, GIT1, IGFBPL1, G6PD, SPATS2, GLOD4, RABGGTA, ARMCX3, CAMTA2, RAE1, SLC12A6, LRRC14, ANKRD29, CCSER2, THY1, RPP25, PDHA1, NCAPG2, LMAN1L, PGAM5, SMARCD1, DENND1A, FRMPD4, HSP90B1, CYSRT1, BFSP1, REXO1, PPP2R2D, DEPDC5, ADAM21, MESP2, NGB, L3MBTL1, ARMH3, ZNF749, KLF5, CDC123, SCARB1, SPINDOC, B4GAT1, PDP1, KRT86, JAG2, IGF1, DCAF4, DMKN, SEH1L, DLGAP4, MINK1, RAB3A, USP2, XYLT2, BBC3, KCNMA1, KCNIP2, EXOSC3, GLG1, B4GALT5, PFAS, USP31, GRIN2B, U2AF1, JKAMP, CPLX3, BICDL1, CA4, FBXL16, NR2E3, FBXO33, TPBGL, POLR3F, PRDM4, UPF2, TIMP2, BLTP3B, BTBD6, ZNG1C, HACD3, RTN4RL1, PRSS36, CDC25B, ATCAY, AS3MT, PRDM12, KLLN, PRPF40B, PPP1R1A, C19orf12, KBTBD6, ALG12, PEG3, ZNF219, SCAI, PARD6A, BRINP1, PKD1, GFRA2, ALKBH1, UTP23, POP1, B9D2, UBE2S, RBM12, ALDH1A2, NUDT14, GPR19, SRPRA, EEF1A2, GRINA, SERPIND1, RSL1D1, EBP, STRN4, BTBD2, RRP7A, KDM2B, HPRT1, C2CD4C, ZDHHC22, DCLRE1A, ZXDB, MAMDC2, HAP1, FAM133A, PDHX, SPATA2L, DPY19L2, TM6SF1, ADCYAP1, PTER, NAB2, ZFP3, TRIB3, RAP1GAP2, BORCS5, STT3A, PHF20, ZG16B, HTR2C, SAFB, ZDHHC13, CLCN5, ZFAT, NRSN2, EIF2AK4, ATP6V0A1, ZNF668, DIAPH2, SHISA9, DOK6, FGD1, CA13, PLCXD1, TMSB4Y, RAB18, CADM1, SPTBN2, DUSP26, KIF3B, ATP6V0D1, FADS6, TACR2, ZNF66, ERC1, CLEC16A, SLC37A4, SUGT1, CILP, KICS2, PAK5, PNMA6A, PPP6R1, PRNP, IPO7, SHANK2, RPS6KA6, POLR1G, NPIPB12, SCRT2, SNX16, CYP2E1, GGNBP2, SAMD14, PTGES3L, BMAL1, ANKRD24, ZNF57, DYM, ST6GALNAC6, SLC23A2, MAGIX, PTPN5, OAT, PIP5K1C, CORO6, ZNF74, WNT5B, DNM1L, RAB6A, TRIM3, HECTD4, RASGRP2, ZNF287, APBA2, CBX6, MMP17, CELF1, TESC, NPTX1, GLS2, SIM2, USP5, FMNL1, KIF11, ZNF512B, BCL7A, CDKL5, TAMALIN, OPA3, ZNF582, MAPK8, TOX2, DUT, SUCLA2, TINCR, ZER1, FARSA, MED9, CPNE7, CEMIP, EIF3A, SYT5, SAMM50, TMED3, BEX5, RHOV, SYP, VPS51, HEXIM1, ZNF814, NEUROD2, LTK, SLC29A2, NSMF, AHSA1, ZNF681, KIRREL2, ZNF473, ACTL6B, MMP24, KIAA0753, MIEF1, DNM1, TANGO2, RANGRF, MSANTD4, GPN3, BAIAP3, RIC8A, UBAP1, IER2, GOT1, PNMA2, CALM3, PLEKHA5, RBM23, ZNF878, ADSL, POLR2E, PPFIA2, SIN3B, FJX1, TMEM74, VPS37A, MADCAM1, SLC2A13, CERS3, CYTH2, NOMO3, MOB2, ATP8A2, H2AJ, SDR9C7, ARSG, SLC2A3, VAPA, TIMM8A, CNTNAP3, MYH10, SMARCA4, KCNG2, C10orf95, SMARCD3, NELL2, SFRP5, DNAJC28, UBR7, RORA, CYP24A1, MMP15, FAM216A, WDR37, FGF22, CAMKK2, NCALD
Column: elife-70779-fig8-data2.xlsx-Raw_enrichment_results-Unnamed_142
Caption: of the adjusted p-value of each term. See also Figure 8—source data 1 and **Figure 8—source data 2**  Enrichment results of the genes in the consensus module (colored ‘turquoise’)

Genes (378): RNF6, SCAMP5, MINAR1, UFSP1, SLC33A2, ULK1, GOLGA2, FANCA, FAM216A, ZNF628, XPOT, FAIM2, EXOC6, ZFP1, NELL1, ZNF668, UQCC1, FNDC3A, FLCN, RNPS1, LZTS3, PRDM11, WNT16, PRSS8, BTBD10, PDE4C, OCEL1, COL13A1, RBP5, RUNDC1, CORO6, ARL2BP, DBP, DYRK1A, KRTAP5-9, FMNL1, PIP5K1B, ATP2B3, PLD6, FJX1, MEX3B, ZNF77, AZIN1, FBXO21, AP3D1, POU6F1, FBXL14, NLGN4Y, KBTBD4, ENTREP2, BEX5, GART, ZNF574, C1QL3, EIF5AL1, RIOX1, SMARCA2, GRK5, PARD6A, NKX1-2, DOK5, GALNT8, P4HA3, SEL1L, WNK2, TLCD3B, ACTR6, DNAJC5, BTRC, FIBCD1, UCHL3, NDUFAF6, ATRNL1, YARS2, GLYR1, TTPAL, KCNH3, HSPA5, MYO5B, CRYGN, TBC1D25, PI15, ABHD8, CCDC92, KREMEN2, TMSB15A, PABIR2, TTC39C, RAB26, RNF24, TTI1, PLPP7, KHDRBS3, ASMTL, MACROD2, MOCS3, VAPB, ZNF304, SEC61A2, SENP8, NPM2, SYT12, WWP1, TMEM63C, PARVB, P2RX5, GSPT2, LONP1, ASB7, CBARP, GRIK4, AACS, FASTKD5, SLC25A32, PFKP, RTN1, PSMD13, CYGB, BCAS3, CPLX3, COASY, CDKN1B, NPAS4, PKP2, SLC68A1, ARFIP2, ST8SIA1, SLX9, TMPRSS9, RHOF, RTN2, AMIGO2, RNF34, DPYSL2, GLT8D2, UBXN6, ITPKA, LTK, INSM2, XYLT2, MYH10, TSHZ3, R3HDM4, ESYT2, MAP1A, CWF19L1, LIPC, ULK3, WSCD2, ZNF618, TCF25, MYO5A, PANK2, SULT1A4, TBC1D13, LRRC28, RAB35, KLF16, INTS5, SYNE4, GDAP1L1, SHISA9, WBP11, MSL1, NUDCD1, SCX, REXO1, LPCAT4, ALKBH1, TRMT2B, LRFN5, RNMT, CFAP20, FAHD1, MEIS3, KLF9, RAD23A, MPP7, KBTBD7, C17orf107, PRPS2, CANT1, ZNG1F, CBX7, CNTNAP3, KCNB1, CALB2, RIMBP2, CCNE1, PROSER3, GLA, PITPNM3, MOV10L1, TOX4, PUS1, DDX10, KLHL35, GNPTAB, TOM1L2, SYCE1, PHF20, TEX29, BAIAP2, CRIP2, TMOD2, DACT3, CHUK, TRIM72, STMN3, PNPLA7, IFIT1, TLNRD1, FOXRED1, RCOR2, RAD21, SH3KBP1, MRM3, ZPR1, RNASEH2B, TIMM50, SNPH, KCTD2, TPSB2, VSTM2B, DPAGT1, SNCG, SLC6A15, NT5DC3, AASDHPPT, ANKLE2, ERCC6, MAP4K2, RANGRF, PALM, CNTN1, ZNF667, RTF1, ZBTB7A, RALYL, LPIN2, GDPGP1, CHMP1B, INHBC, ZNHIT2, PACSIN2, SCARF2, RAB3D, NKRF, MATK, NIPAL2, PANK1, LHX2, GALNT11, ZSCAN18, TPM1, MAP3K14, ZNF711, FAM241B, NUDT14, GGT7, AVP, CACNA1G, HCN2, EFL1, ESYT1, ZMYND11, SUPT16H, YWHAH, PDXK, NOP9, ZSCAN2, LRRC4C, ZNF563, DUSP8, ZNF726, CBLN4, DCAF10, ADCY9, SUGP2, UNC5D, AMER1, SLC66A2, PRMT8, RPAP1, HPS6, MTMR7, CAMK1D, BEGAIN, TMED8, CACNA1F, ELMOD1, KCNH4, PRR19, ADSL, GEMIN4, BTBD6, DISP2, RAB22A, GFOD2, PARN, UNC79, RMI2, NECAP1, NMRK2, USB1, ARID3C, CYP24A1, NDEL1, IGFBP6, CELF5, DNMT3B, SIRT3, AJM1, EPN1, PALM3, RSPO4, PTGES3, SLC23A2, ZNF74, TAC3, QPCTL, CTR9, ZNF430, CHP2, GOLGA7B, RPH3A, CDS2, DPYSL4, HLCS, YBX2, DACH1, LOC122526780, DIAPH2, COPS2, LRRC4B, KRT81, SSTR2, MAGED2, ZFYVE1, PNPLA5, RBM11, MRPS16, PTK2B, CUX2, GAS7, MAZ, CNNM2, SLC29A2, HAPSTR1, MPHOSPH8, TRIB3, ANKEF1, FKRP, SLC24A3, CDH24, DPH1, EPB41L1, MED6, PIP5KL1, NETO1, B3GNT4, PDHA1, SNAP29, MRTFA, SHC2, UNC119, HYLS1, MAP2K1, IKBKG, TNFRSF11A, TUBB4B, DHRS11, NF1, H4C16, FBXW2, ZNF549, HACD3, MBD2
Column: elife-70779-fig8-data2.xlsx-Raw_enrichment_results-Unnamed_143
Caption: of the adjusted p-value of each term. See also Figure 8—source data 1 and **Figure 8—source data 2**  Enrichment results of the genes in the consensus module (colored ‘turquoise’)

Genes (381): PITRM1, SART3, PRRT2, INTS6, PRKAG2, PEG3, NACC1, SCRT1, PPP1R3F, SLC66A2, SH3KBP1, CCDC3, ZFR2, BRF2, RNF41, FBXO22, CRIP2, CHGB, COL13A1, DENR, RIMS4, JPT1, ATP6V1C1, CALM3, C19orf12, MEIOB, ARHGDIA, ZMYND19, EDN3, RERG, LRTM2, ZNF530, TTLL12, MAPK3, KIAA0753, RAB40C, TM2D3, DHPS, MRTFA, PELI3, NLGN4X, METTL22, EID2B, MAP2K1, FGF8, KIF20B, AFG3L2, ELAVL3, KCNJ6, BTBD6, ABCG4, ACTR1A, AIFM2, NDEL1, OTUB1, FAM156A, DTWD1, GALT, DDX24, TMEM132C, KLF5, VWA8, DDA1, CX3CL1, ZNF329, MC1R, RNF24, MLST8, WDR13, CKMT1B, POMT1, MLX, GID4, OSGIN2, CAMTA2, DNAAF9, NYNRIN, DIRAS1, CACNA1G, RAB27B, PPP3CB, SCARF2, ATP6V0A1, KCNS2, C2CD5, SNAP29, KPNA3, PKP3, THAP11, TIMM22, PHLPP2, ELL, FAM120A, AP3D1, CLIP3, REM2, PDZD7, PANK1, GRIN2A, ANXA11, DTX1, KLLN, ARMCX1, TTPAL, KITLG, SLC4A8, EPB41L1, MED31, TMSB15A, TXNRD1, EFNA2, PPP2R5B, UBE2I, DNAJA3, FAM234B, FLRT3, CDYL2, SEL1L, CAMKK1, EFL1, LINGO3, STMN4, ALDH1B1, ABCA3, HCN2, KNSTRN, H2AJ, FGF17, ZNF592, VPS33A, CYP26A1, MAPK6, MMP17, POLRMT, RMC1, INPP5F, AARD, PRNP, ABHD8, PPRC1, KCNG1, ZNF774, DNAJC5, DOK5, GALNT18, TRUB2, GOT1, P2RX6, GNG7, SNN, ZNF512B, SPAG4, TTC9, BEX1, THUMPD1, SNAP25, PNPLA3, GFRA1, M6PR, CABYR, PARP11, CRHR1, PPTC7, TIPE1, METTL2A, RAI1, ZNF470, UTP23, OPA3, STXBP6, TMEM74B, CCNE1, BRMS1L, VSTM2B, TSPYL5, ARMC6, TIMM8A, XRCC2, API5, FAM135B, KLK5, USP51, SOX1, JMJD6, CDH7, DLGAP4, TLN2, DOLK, VAT1, PDGFRL, ZC2HC1A, NSMCE3, SAMD15, PSMD13, INHBE, ARPP19, TDRP, PLPP7, CLSTN3, PGAP6, ACHE, ALDOC, DDX25, RAPGEFL1, TLNRD1, CHAF1B, AIRE, NEURL4, BRCC3, PANX2, TEDC1, STK32C, POLE, ANO5, VLDLR, GNS, FKBP1A, TIRAP, SIX4, SLC25A25, ANKRD27, RNF113A, COG1, MDGA2, TIMM10B, IRGQ, NGB, CFAP61, PRKCB, NOMO1, LCTL, C2CD4C, SLC7A8, RUSF1, NECAB3, ACOT4, WASF3, NPHS1, CHRNA2, NOLC1, SCAI, CALCOCO1, LTK, NOS1, FAM180B, PCDH19, GSS, SCO1, RTL1, SLC35C1, LRRC37B, KIF21A, ANKRD13D, CDCA5, SIK2, CBLN4, FLCN, PRSS36, CA10, HACD1, CREB3L3, TRMT2B, GAS7, GDPD5, GALNT9, ZBTB7A, MBD1, FLRT2, MNT, CELF6, NPIPB12, MGAT3, GFOD2, FZR1, GNPTAB, PCBP3, NT5DC3, LBHD1, DYRK1A, SACK1D, RNF121, ARHGAP35, ZIK1, CSNK2A1, HSP90B1, PLPPR3, ZNF843, CA13, STRN4, PPHLN1, KLF16, ULK3, KRT8, PTGIS, INA, BRAP, SKA3, CABP1, PSPN, RIMS2, FAM219B, ZNF106, MAP7D2, ASIC1, ZFAND5, CA12, CDS2, FAM3C, KDM2B, LRRC14, RAB2B, PNCK, PKP2, GSK3A, NSMF, RAB14, TBCEL, SCARB1, RIOX1, FBXW5, KIF12, CSNK2A2, LZTS3, PRKACA, TMEM106C, CTSD, SLC25A17, CCDC106, NPAS4, PGM2L1, RBFOX3, MAGEH1, PSPC1, FAAP24, PABIR1, NAB2, INSM1, CALCA, OGDHL, NF1, USP25, ZNF714, GJD2, NUP50, MAPKAP1, MPHOSPH8, KCNA1, CPEB1, KISS1R, MMP21, ARHGAP28, MOSPD1, CAPN1, RIC8A, GLOD4, STARD5, ZNG1F, LMO7, FXYD2, ALKBH8, FUT1, PRPF40B, SLC35F2, TOM1, CWF19L1, TRAPPC2, PKMYT1, SPIRE2, WAC, SAMD10, DIP2C, SC5D, SDR9C7, RAE1, SLC8A2, RPAP1, ZC4H2, TLE6, DUSP14, GNAS, CDC123
Column: elife-70779-fig8-data2.xlsx-Raw_enrichment_results-Unnamed_144
Caption: of the adjusted p-value of each term. See also Figure 8—source data 1 and **Figure 8—source data 2**  Enrichment results of the genes in the consensus module (colored ‘turquoise’)

Genes (380): CCDC25, GBF1, SKA1, SKIDA1, MEX3B, SIM2, FAM219B, ZNF556, TMEM272, GRIP1, RAP1GAP2, CHRM4, AP1S1, HSP90B1, RERG, TRIM72, USP51, CILP2, UBE2G1, SYNGR3, PTPA, CACNB2, ZNF821, RAI1, KRAS, EXT1, ST13, WNT11, WWP1, DDRGK1, GRIN2B, ESRP2, YWHAZ, PRDM15, DNAAF9, CALHM1, RHOF, PEAK1, HERC1, AACS, FKRP, F7, ADRA1D, UNC13A, MAFG, ADGRL1, CALB1, SLC25A32, ARHGDIG, SAMD10, ZNF248, ZNF551, LMO7, SLC23A2, ACLY, LRRC37A, SLC39A4, C17orf100, DMWD, ERICH1, PNPLA7, NIPA2, TMEM59L, EFL1, LRRN4CL, RHOT1, PHLDA2, MYZAP, CDHR1, AKR1C1, SIRT3, ASH2L, KCNK9, MAN1B1, MED16, CACNA1C, MEIS2, SMIM17, CFAP410, RPP25, NUDT4, PDZD4, BCO2, PMEPA1, NXPH4, CACNG3, ARMCX2, TMEM74B, PSMC4, GPRASP1, AR, NDRG3, ZNF169, CCNF, ZNG1F, ZNF512B, RBM23, PKP3, GABARAPL1, ZNF106, AHSA1, SEMA4G, LRP12, AURKA, SLC9A6, STAMBPL1, PCSK1N, POLR2C, FLRT1, BEX5, APC2, SYNDIG1, CBX8, TUBB4A, FAM168A, ADISSP, TLK2, STRN4, NOVA1, KCNIP2, ACTR3B, SLC25A23, DAB2IP, TIRAP, AP1G2, NAT2, CAMK2G, ANKRD24, CHGB, SEH1L, FOXD4, TDRD12, ZNF134, GLRA2, CACNA1B, MARS1, NOP56, ALPK3, GTPBP3, MTDH, TBC1D30, RAB9B, ANKRD27, PI4KA, SFXN2, DOC2B, KLK10, GLA, MYH10, EID3, GGA3, LRRC20, NDRG4, MAZ, RPRML, KIF20B, WDR7, MAP2K5, RBP4, TRMT6, KCNJ1, SCO1, C1QTNF4, CLDN6, SLC27A4, DLGAP4, RAD21, SLN, CDIPT, ARIH1, PHF24, C11orf58, CDIP1, APBA1, NBR1, TACC2, STS, ARHGAP36, HAPSTR1, SLC2A13, ANKRD29, CLCN5, B4GALT5, TMX3, CUX2, ECSIT, RETREG3, ZFP28, ARMCX1, SACS, RPS6KA3, ZNHIT2, HSPA5, CIC, RCCD1, HSD17B12, PTPRS, ULK1, MRM3, RAB11FIP3, SULT4A1, ZNF48, MAP2K4, UNC119B, FEZF1, PWWP3A, LRRC57, BAHD1, TXNDC11, C14orf132, DPP3, RPH3A, SLC38A6, ZNF304, CAMK1D, PDXDC1, CCR10, TAFA5, MIEF1, LDAF1, P2RX6, DDX10, STMN2, C9orf40, FAM222B, SORL1, FLRT2, RAB12, NAB2, ZNF208, TMPRSS9, UBE3B, RNPS1, INSM1, FANCF, OPTN, KCNV2, MFSD12, UBE2L3, ZNG1E, CWF19L1, AP3B2, KCNK15, TPM1, TOM1L2, CCND2, ABCB9, HTR7, TSHZ3, ANKRD52, TRIM35, TEKT5, ADAM12, PBX3, SLC25A17, GLT1D1, TCEA2, PGS1, EDC4, CBX5, DLEU7, ZNF521, POMT1, PRICKLE1, NLGN2, EPOP, TFF3, RASD2, LRRC56, RAPGEF1, GNB5, DNAAF2, NMRK2, GLT8D2, IGFBPL1, TMEM62, CSNK2A3, SC5D, DMTN, ABCC1, PTGES2, CA10, FAIM2, POLRMT, VPS39, RTL6, SPMIP5, PWWP2B, EIF1AX, FOXJ2, LOC122526780, TLE5, FGF22, CHRNA7, ZNF410, HLF, HCN2, TSPYL2, UQCC1, ZFP64, KCNN4, DENR, ACOT4, PITPNM1, CPAP, L3MBTL1, ZNF585A, RAB37, LCTL, SSTR1, ADPRM, IGF1, RHBDL1, MAST1, EDN3, KSR2, CPEB1, FTCD, TCF25, LARP4B, TIGD3, ACR, PELI3, PFKM, USP2, ZNF132, TOX4, KRABD5, POLD3, SLC43A2, MAGEH1, COL27A1, STRC, ERICH6B, CHODL, RBBP9, SCN4B, BBC3, ZNF529, RBFA, BAIAP3, TTC8, GPATCH1, GPR12, SFXN3, ZNF839, SKA3, ATP7B, ZFP3, ISM1, PARG, ZNF215, POLE, DDX54, IER2, NAPA, CBLN4, UBQLN2, SMARCD1, GALNT11, YWHAB, GNA11, DRG2, ACVR1B, SLC27A2, CENPN, MAP3K9, KCNA5, THOP1, LSM14B, TULP2, KRT18, C20orf202, VPS51, B3GALT5, ELOVL3, MYCBP2, PLEKHA5, MAP1LC3A, MPHOSPH8
Column: elife-70779-fig8-data2.xlsx-Raw_enrichment_results-Unnamed_145
Caption: of the adjusted p-value of each term. See also Figure 8—source data 1 and **Figure 8—source data 2**  Enrichment results of the genes in the consensus module (colored ‘turquoise’)

Genes (382): ZSCAN29, AP3B2, MYPOP, ATP6V1G1, SPRYD3, RACGAP1, GNAL, NECAB1, NT5DC3, RCVRN, ARHGAP35, H4C16, PNPLA3, KIRREL3, CYB561, SCN2B, TAMALIN, CNTNAP3, KAZALD1, FBXL19, ARMCX5, NCR3LG1, PRNP, CDS2, SHD, KPNB1, LZTS3, PRC1, INPP5A, PIANP, UBASH3B, NTRK3, JPH4, PSMD13, BMERB1, ZNF25, TUBGCP5, ZNF658, ZNF410, HTR7, PANK2, DNAJB5, GRIN1, ZSCAN1, RITA1, CHRDL2, LOC102724594, TSC22D3, PCP4, PTK2B, RNF157, RIMS2, ADISSP, ARMCX3, GVQW3, TVP23A, TAOK3, ALKBH5, CCDC62, OSGIN2, KCTD13, TIMP2, CDH8, RNMT, EVPL, ASGR1, LTBP2, TRAPPC6B, SAMD12, LAPTM4B, CMAS, WASHC2A, NUDT18, HAUS2, STIP1, CRK, GABPB1, PSPC1, MAMDC2, PALM3, GRIN2A, MYO15A, STAR, LRRK2, KCTD17, RUSF1, ZNRF1, RAC3, TDRD12, RALGPS1, ADNP2, MISP, APC2, MAP2K4, MAGED2, ST8SIA3, ZNF649, NNAT, ZC3H7A, M6PR, SLC1A6, PLK5, NOPCHAP1, LMNTD2, CBX4, TBC1D24, LRRC57, KLHDC2, TRMT6, C12orf75, NALF2, SNAP29, VSTM2B, ZFPM2, CARNMT1, UBE2L3, CRB3, ALKBH1, POLR2A, P2RX5, MAP1S, FAAP24, LDOC1, GIT2, CALR, TM7SF3, ERCC6L2, ZMYND19, HSPA14, GLE1, CSNK1G1, GGT7, ALG11, CDC50B, TLE5, HLF, R3HDM2, KIFC2, AP1S2, ZNG1E, TUBB8, PALM, GNG7, HCCS, MBTPS2, FKBP4, ARHGAP20, LRRC56, ARMCX1, GLT8D2, KIF11, COX10, SLC7A8, FKBP1A, CPEB1, KPTN, AURKA, PUS7L, ATP7B, LIPC, CAPN1, MAPKAP1, MC1R, ZNF587B, CCDC3, TRAF3, C15orf61, DLGAP2, OBI1, INSYN2A, DSN1, EIF2S3B, CKMT1A, GPRASP2, NUDT15, VPS35, LPL, RNASEH2B, WDR37, PTPRO, IFIT1, PLEKHA1, GALC, ADAMTS5, NXPH4, CS, SKIDA1, TOM1L2, ZNF14, ZNF875, MTRFR, CCDC184, FKRP, DCUN1D2, ASB6, KCNS1, USP12, GSKIP, ACY3, USP47, SNPH, LPCAT4, MAGED4B, PITPNM3, DNM1, CSRNP2, BSCL2, PCSK2, TCEA2, CD226, ATP8A2, SETX, ZKSCAN2, CARS1, COCH, CCSER2, DPP3, TXNRD1, ABCA3, RAB6A, SLC1A1, LASP1, PEG3, CD82, ENTPD6, ARMH3, TRAPPC9, GPC3, ALG12, CNTNAP1, PIGT, MRPL42, HECTD4, SUMO3, KCTD1, DHPS, ZNF556, NAPB, RAPGEF1, GPRASP1, TTC9B, NECAB2, REM2, YEATS4, GDAP1L1, SPRED1, IDH3A, R3HDM4, ALDH1A2, RSL1D1, RAB22A, CPAP, SPOCK2, BCL7A, NDRG3, UBL4A, AS3MT, FADS6, FAAH2, RPH3AL, TMEM132B, ANKLE2, CCDC34, ZNHIT2, RIMS4, HEY1, MEGF8, DDX10, TNFSF9, DDX28, KLHL26, PDE1B, RILP, LRRC55, SORL1, SEMA4G, NUP50, CALML3, LGI1, PDZD7, XRCC2, ZNF324, YPEL1, KCNH4, TIGAR, PIGQ, BBS4, ZDHHC24, KCNJ14, AARD, GNA11, LYPD5, LRP3, SCYL1, SLC37A1, ZNF267, PDZD9, VGF, LSM14B, ZNF134, LHX6, FZR1, SMARCA2, TMX4, RPP25, HRH3, PLCXD1, NOMO3, CADPS2, BEX5, ZBTB7A, ZNF706, TTC12, HOMER2, MATK, SAMD10, ZNF213, MGRN1, CYP24A1, GPATCH1, TUBG1, PUS1, KATNB1, GRIK4, TMEM132D, TUB, SPATA2, FGF9, SLC35A2, PRRT2, ADPRM, DUSP3, PGAP6, DLG4, ZNF57, NEDD4L, CCDC32, NEURL1, ZNF382, UNKL, DHDH, RBM12, ZNF470, USP51, ATRN, MAGEL2, RHBDL3, HLCS, TEF, DCAF4, CNKSR2, PCNT, SPPL3, SPIN3, TDP1, HSPA12A, CA12, SVIP, GOT2, NTHL1, FSD1, SAFB, DPP6, COMMD3, UNC13A, WIF1, PSD, CCNDBP1, CSTF1, DTX1, FLOT2, PLA2G15, DGKE, CACNA1I, FBXO22, WDR24, AP3M1, NSF, ATG13, ALOX15, RANGAP1, ELP3
Column: elife-70779-fig8-data2.xlsx-Raw_enrichment_results-Unnamed_146
Caption: of the adjusted p-value of each term. See also Figure 8—source data 1 and **Figure 8—source data 2**  Enrichment results of the genes in the consensus module (colored ‘turquoise’)

Genes (375): MED16, TRAPPC2, SKOR1, RAB26, SIK2, KNDC1, YEATS4, PRH1, CCR10, PANK1, SEL1L, SLC35G1, SYT16, POLR3E, POU6F1, C12orf75, ADISSP, RPUSD2, GOLGA2, SNCG, ZNF57, MYRFL, UBQLN2, U2AF1, PIK3R2, PSMC1, ALG11, INTS6, CPEB3, CABLES2, PTPRE, FOXH1, GSPT1, TBKBP1, COMMD3, KCNJ1, PLCB4, SPIN2B, JHY, ZNF367, ZSWIM9, REPS2, NOVA2, CKAP5, INA, POLR3F, KLF16, HAUS2, RASSF7, MESP1, LIN7B, PDZD7, NNAT, SIRPA, ZNF503, ZNG1C, ACYP1, KCNA5, FBXO33, GRM8, LMNTD2, RTTN, SLC7A6, MAL2, GAS7, CALB1, HTR5A, IL17RA, TIGD7, ZNF493, TUBB3, PLK5, PTMS, CDH8, SPTAN1, DRD2, PTF1A, EXOC6, NOPCHAP1, FAM161B, ZNF567, ALKBH5, HS3ST3B1, NAPA, MBTPS1, CENPN, ACOT9, GNA11, TRIM69, CKAP2, TCEA2, ST8SIA1, CAMKK1, ELFN2, SACS, METTL15, PLPP6, TM6SF1, GSS, TPBGL, MOV10L1, RNF24, PRKACA, KCNK4, IER2, FBXO22, TUBB4A, ENTPD6, DRG2, TMSB15A, ASMTL, HAPSTR1, HPRT1, NMRK1, C2CD4C, LMTK3, TTC36, PNOC, B4GALNT1, TRIB3, CDH22, KLF9, INSL3, RABGAP1, PHLDB3, DHRS13, NEDD4L, ASIC2, WFDC2, ATP6V1B2, MTRFR, PPP2R1A, DOK5, STX1B, KIAA0753, CLCN7, ACSL4, GSG1L, VCP, TSPAN18, USB1, NR2E3, GPI, PIF1, ACTR3B, GNAS, CACNB1, ABCC1, MICU1, RORA, TMEM117, ESYT1, FGF8, MLX, PTCHD1, CDC25B, ZMYM3, CAPN5, PIP5K1C, VCPKMT, SKA3, DYRK1A, STN1, TSC1, MIP, ORC6, FAM156A, BCAS4, RUNX1T1, PLEKHA5, SHISAL1, SIRAL2, PPM1F, MICAL2, LMO1, ACE, WDR4, CHGB, SBNO1, RBM11, VSTM2L, YBX2, ZNG1E, CRTC1, XKR7, OPTN, GPRASP1, FDXACB1, VLDLR, SGSH, CCNDBP1, DIRAS1, RIMBP2, TUBGCP4, GAL, GAS6, ZNF77, BAG4, NAT16, CCNF, BECN1, SREBF2, MPND, LRRC56, RNF6, SS18L1, CHMP1B, DMXL2, SIRPB1, RNF208, C11orf68, ZSCAN18, RNF157, POLR2E, LRP12, CDIPT, IDS, ERICH5, PIM2, ZNF229, ZNF658, PMEPA1, WDR88, ZMYND11, ARL14EP, B3GNT4, TMEM266, MPHOSPH8, KCTD2, FAM24B, SENP3, DNAJA4, CYGB, TTPAL, TLCD3B, TNPO2, ZDHHC24, GALNT9, WNT3, SPTBN2, SLC35D4, ANKRD24, STRN3, KBTBD11, GLTPD2, TOR1A, ZNF154, RTN4RL2, PPME1, GABRB3, NTN4, RIOX1, RASL11A, RBM23, PRDM10, ZFR2, SLITRK1, SFXN3, TECTA, ZNF33A, MAP2K4, CDH2, SLC45A4, FNDC3A, BORCS5, LONP1, ITFG2, ASAH2, ST8SIA2, ATP2A2, CNTN1, TEF, AKAP1, CSTF1, RPA1, IGFBP6, HERC1, UBE2I, ASIC1, TMEM268, RASGRP1, ZNF30, NCALD, STIM1, PPP1R3E, CA7, HSP90B1, GPRASP3, VRK1, TTC9C, CAMSAP3, C17orf75, ARHGAP44, CAPN1, STXBP1, TMEM132C, RMI2, PLA2G15, RNF34, CHRNA2, PFKP, AP3B2, DDRGK1, TP53TG3D, ZSCAN1, DLG4, C19orf12, ATP8A2, BBC3, NLGN2, EXT1, NMT2, LIAT1, PBX3, CACNA1B, AKAP8, RPH3A, PDZD8, RSPO2, PCBP3, ZSCAN29, MIEF2, CELF5, FSD1, RELCH, PLPPR3, CARMIL3, TIGD3, HUNK, ATP6V0C, PIGQ, SLC23A2, NDN, MARS1, SETX, RHBDL1, LBHD2, PHYHIP, MPP3, RILP, ARMCX2, NR4A1, ZXDB, NRXN3, KANSL2, PLBD2, TMX4, UBE2L3, KCNJ11, DLGAP4, CBX8, H2AJ, MMD, UBASH3B, SUDS3, R3HDM2, DUS1L, ZNF749, MED21, MAPK1, TSLIG3B, DPF1, IMPA1, ANKRD16, HCN4, G6PD, PLD3, YWHAB, FBXL15, NUAK1, DESI1, HPS6, NRIP1, SPRING1, DSN1
Column: elife-70779-fig8-data2.xlsx-Raw_enrichment_results-Unnamed_147
Caption: of the adjusted p-value of each term. See also Figure 8—source data 1 and **Figure 8—source data 2**  Enrichment results of the genes in the consensus module (colored ‘turquoise’)

Genes (382): DDX54, HSDL1, C19orf73, BAIAP3, DEF8, SLC32A1, PTF1A, ZXDB, CSNK1G2, DUOX2, FSIP1, TLN2, CMIP, CNTNAP1, TNFRSF11A, FLYWCH1, TMX3, ZNG1F, PRR4, ZCCHC18, TRMT6, IKBKG, MYOM2, BTBD1, EIF3C, PRMT5, NRIP2, CCNE1, ZNF544, ZFAND5, CNMD, HRK, NHS, CMAS, EBF3, SHC2, CORO2B, TIGD3, ESRRB, FXR2, DENR, FZR1, TJP3, ZNF174, ZNF668, B4GALT6, FXYD7, RAE1, HIPK4, ARHGEF9, KCNV2, SLC25A45, SIRPA, ZSCAN22, RASSF7, BEX1, PPM1F, AZU1, ATP2A3, DDX55, TESMIN, AMER1, CERK, CACNG5, THOP1, SORD, NUAK1, TEDC2, GLS2, SLC7A1, ACOT4, BMAL1, RALGPS1, C10orf95, MED16, RNF6, PKNOX1, SYAP1, MFSD12, PLCXD1, PLCB4, LSM12, APLP2, PDXK, EIF1AD, HSPA8, CELF6, CPNE6, TLL2, ZNG1C, TMEM223, OSBPL8, ZMYND11, FAHD1, NOP56, RND1, MCU, FOXK2, MTHFD1, KIF20B, SHISA9, CACUL1, SHD, CBX4, HSPA14, PITRM1, KIF11, RPRML, CDK5R1, ATF7IP2, GPRASP3, TTC19, GABRA5, HOMER2, SLC26A11, AP1G2, THNSL1, SLC12A5, ASTN2, CYP26A1, MAPK1, DIP2C, SS18L1, KLLN, TMEM272, DPP6, KAZALD1, DBP, TMEM143, MPND, COQ6, CCN3, TMEM74, USP25, KLF16, TRIM66, ZFP90, C12orf75, NEURL1, SLC27A4, RASGRP1, GLT1D1, ZW10, WASF3, RETREG3, POLD3, ZNF549, MMP15, ZNF575, JMJD6, STS, BMAL2, RTL6, CALCOCO1, TMEM266, EDN3, SLITRK5, POLE, CALM1, SEC23B, ATCAY, TUBGCP4, GABRB3, PTGES3L, CDKN1B, PSTK, CEP76, TP53BP1, ZNF77, TOX3, CHAMP1, TRO, FTCD, SMIM45, BMS1, PDCD2L, NEURL4, SEZ6L2, VAMP1, GPN3, WIZ, POLR3B, AP4S1, YBX2, PRICKLE1, CACNA1A, TMEM25, ZER1, SLC4A8, ZNF829, PPP1R16A, TLE6, SAMD12, MMP17, BCO2, GID8, MINK1, MIS18A, CTSF, AGAP2, INHBE, ZNF610, SFXN3, WDR24, ARMC7, TMEM132E, P3H3, ZNF208, ZSCAN18, CCDC25, HOMER3, NOMO3, TUBGCP2, PIP5K1B, STRBP, PYGB, DESI1, HRH3, ZNF335, BEAN1, PABIR2, KCNB1, YPEL4, CBLN2, MEI1, MOCS3, DEAF1, KCNC1, KIF3B, ZNF814, KRT86, SBNO1, KPTN, FGF9, ALKBH5, ST6GALNAC6, SLC16A8, NECAB1, FBH1, PNPO, RSPH14, TVP23B, PEX26, SEZ6, TOP6BL, OPRL1, JHY, CDR2, CYSRT1, GPR68, KCNMA1, SLC25A41, SMPD3, CBARP, KCNA4, NNAT, GDPD5, SND1, CSNK1G1, CLEC4G, PEAK1, SNN, MTFMT, LRFN5, PPRC1, MESP2, ATP8A2, MAST3, HABP4, EIF5, CRTAM, VSTM2L, B4GALNT1, PGP, SUGT1, PARD6A, NPTN, NRIP1, POP1, GLT8D2, ANKEF1, ELAC2, UBXN6, TSC1, NOG, ZFPM2, CATSPERG, PRPSAP1, PIWIL2, CYP46A1, TSPOAP1, RAD51, SRXN1, SKA3, LYSMD2, MMP24, KCND1, ADAMTS13, DNAAF9, FBXO16, ARHGAP44, GPRASP2, LZTS1, NELL2, RAB3A, EIF2S3, RRM1, SLK, ANKRD52, CD274, GDE1, GEMIN7, FAM174B, DDHD2, B3GALT5, ZSCAN2, IGFL4, KDM2B, STAC2, RAB40C, GAREM1, MRTFB, TPM1, AQP11, AMDHD1, SLC10A5, TP53I11, SMARCD1, SGSM2, FLRT2, ABTB3, POLR2A, PKIG, USP20, ZNF181, RMC1, ECD, CDKL1, VPS35, CSTF2T, NHSL2, PPHLN1, CDC25B, MCOLN1, TSNARE1, HDIP1, SRRM4, LMNTD2, ZNF658, CBLN4, CATSPERZ, EN2, COL26A1, CDS2, SC5D, AZIN1, CDADC1, UNC13B, RERG, ACP2, FAM171A1, KCNMB4, RRP1B, AP5S1, SCO1, LOC122526780, CIBAR1, ZCCHC3, NPM3, CD99L2, C2CD5, MAST1, LANCL3, OSTF1, R3HDM4, ACTR5, CRABP1, VPS53, PAK3, MAPK3, ZSCAN29, DNAJC24
Column: elife-70779-fig8-data2.xlsx-Raw_enrichment_results-Unnamed_148
Caption: of the adjusted p-value of each term. See also Figure 8—source data 1 and **Figure 8—source data 2**  Enrichment results of the genes in the consensus module (colored ‘turquoise’)

Genes (380): NOMO1, STN1, CIT, PCDH8, MADD, HS3ST2, ZNF181, LURAP1L, ALOX12B, TSHZ3, HTR7, PABIR1, TRHDE, PRDM10, UQCC1, ATP9A, TTI1, TBC1D13, LDAF1, FUT1, NECAB2, ENDOV, ZNF592, KCNIP2, PRR36, DCAF11, TUBGCP4, TM9SF3, CYGB, TPM1, TMEM132E, MANSC1, ORAI2, BTRC, EPS15L1, PDXK, GLCE, TMX4, PRSS36, ST8SIA1, GNAZ, NFE2L1, ELOVL3, EXOC6, PANK2, BCR, UBE2L5, SPATC1L, FSD1, CACNG4, PIP5K1C, GSTO2, OXGR1, MATK, XRCC1, NRIP3, MFSD12, SBNO1, KIRREL2, FBXL20, PROSER3, CMTM4, ATRN, C9orf40, TSPAN7, TCERG1L, ZNF584, RUNDC1, SCRT2, COX10, TRPC5, UNKL, RAI2, BRCC3, SLC25A42, CLP1, TRIM32, MINDY3, TOP1, NETO2, SYNGR3, RTTN, PPP1R3E, ZNF410, SSBP4, ACTR1A, CYP27B1, BTBD10, CA12, SHH, TM6SF1, LETM2, LETMD1, ASXL3, DLG4, CHRNA5, RTL8B, UNC45A, LARP4B, GCHFR, ZNF830, ACVR1B, SLC37A1, ZBTB25, ELP3, ZNF544, PARP2, TMOD2, GLE1, SIRAL2, ARL14EP, TTC7B, DENND1A, DUOX2, PIP4P2, PALM3, DNMT3B, DKK1, HSPA8, SLC68A1, NETO1, ZNF416, CHGB, DIP2C, GEMIN4, TBC1D24, GALC, SENP3, PTMS, TTC39C, SORL1, RHBDL1, CITED1, NUDCD1, HTR5A, ELAC2, GPRASP3, SREBF2, PTPRA, FAM234B, MACROD2, POLR3A, DRD2, EFNA2, DOK6, GPR12, MADCAM1, PPP1R16B, TUBB4B, MFSD11, RET, G6PC3, FBXL16, PIP5K1B, TRMT61A, RADX, RAB22A, C17orf107, ZFAND1, FAM216A, SLC2A6, IGHMBP2, AMER1, GRK5, SLC12A5, AIRE, FZD3, KCNB1, RBM11, FXYD7, MDGA2, SLC1A1, MARS1, SACK1G, CHST15, ZNF528, SLC39A14, RPGRIP1L, RNF6, RBP4, ZNF597, ZNG1C, SYNGR4, SLC5A3, CENPV, TMOD1, IFIT1, KISS1R, EPS8L2, GPR158, TIPE1, ATP6V1C1, GIT1, KCTD13, NKPD1, PIK3R2, DACH1, UBE2G1, GNB3, SLC33A2, SYT12, NEURL4, ATP7B, ADGRB1, MED16, RAP1GAP2, TANGO6, ESRRA, TUBA8, UBL3, LRRC28, TBC1D16, PTPRO, CFAP61, ALG12, PRDM4, CS, TLE5, NLGN2, KCNJ4, SEMA6B, RASSF7, AREL1, CCKBR, TXNDC11, FAAH2, ZFP90, ARCN1, FBXO21, NPM2, NAPA, INSYN1, RHOF, NPEPPS, CSMD1, RFK, SORD, TXNRD1, NMRK2, APAF1, MAL2, ZNF585A, ADPRM, CHRDL2, JPT1, RNASEH2B, SEH1L, CLUL1, RUSC2, SPTBN4, THNSL1, SH2D3C, ADAD2, LRRC4, HTR2C, MNT, GABRA5, PGAM5, PDP1, UPF2, LINGO1, ZC4H2, TUBB4A, AURKA, CLMP, CABLES2, CST6, MAP6, KAZALD1, CCDC92, ACTR5, TRMT6, SLC38A1, NAV3, MTMR4, TBC1D31, CALY, ANKEF1, KREMEN2, ATL1, KCNS2, BCAT1, CHRNA4, ORC6, PRICKLE1, RNPS1, GPR176, B4GALT5, NSDHL, TMEM132D, CSNK2A1, ADAMTS13, DNAJC9, RCN1, NMT2, NUAK1, CCDC88C, KRT8, SRP54, CADM1, POLR3B, THRSP, ARIH1, KCNK15, CILP, KLHL42, TUBG1, ARL4D, PNMA8C, CBARP, BOLA2, CPAP, TMEM117, GAREM1, SERGEF, GFOD2, RBBP7, GRIPAP1, FBXW8, XKR7, PPFIA3, STK35, PIP5KL1, TCF20, MARCHF9, RRP1B, ARHGEF9, ULK1, AFG2B, USP22, RHNO1, ASMTL, CFAP20, WDR74, FKBP11, ZNF91, RAB9B, PPM1F, TLE6, PDXDC1, SPTBN2, SCYL1, HRH3, NCAM2, ADAMTS8, NPIPA7, ATP8A2, HS6ST3, TPX2, ZNF48, OXR1, RITA1, IRF2BPL, BTBD2, PEAK1, DEAF1, ZNF30, AKR1E2, TCEAL1, JHY, PTGES3, PRPS2, TP53BP1, TEKT5, CBX5, WARS1, USP25, FARSA, GGN, RTL5, GPR107, PDK3, C11orf71, GABRG3, PRDM11, DGKE, SLC25A45, SEPTIN3, MTFMT, BTBD1
Column: elife-70779-fig8-data2.xlsx-Raw_enrichment_results-Unnamed_149
Caption: of the adjusted p-value of each term. See also Figure 8—source data 1 and **Figure 8—source data 2**  Enrichment results of the genes in the consensus module (colored ‘turquoise’)

Genes (381): FGF8, SHROOM2, DDX28, APBA1, CTXN1, YBX2, CASK, ZCCHC18, DDX6, C2CD5, ARF3, DACT3, GPR68, RRAD, TVP23A, UBE2Z, RPS6KA4, MPND, NRSN2, HTR2C, CABYR, CCAR2, BICDL1, SNX16, ZNG1E, EPS8L2, CSTF3, TPCN2, PGAP3, RTL8C, ZDHHC22, MACROD2, KCNJ12, INTS6, CAMTA2, PCNT, RRN3, RSPH14, USP31, RIMBP2, GCNT1, PPIP5K1, FXR2, CCDC91, HDIP1, CAPN5, NIN, AMIGO2, GPR158, FBXL16, LINGO1, AR, YWHAZ, N4BP1, DMKN, NAPB, TRIP11, TSPAN9, MATK, SH3KBP1, MFSD12, NBR1, RAP1GAP2, MGAT5B, HCN4, SLC35G1, LYSMD4, PKMYT1, GAD2, ZC3H7A, STOML1, HES7, SCN4B, LEO1, MED9, PLEKHA5, TJP3, SUMO3, GGA3, NDUFAF6, LRRC14, TRAPPC2, RRP7A, PKNOX1, NOL4, SIRPA, EFNA2, ARC, ZBTB7A, INPP5F, TNFRSF13C, PPP1R13B, PHF20, NPIPB12, HDAC5, SPRED3, COX10, TMEM191B, ADAMTS5, R3HDM4, HACD3, NUMBL, AFG2B, CELF1, MRPS16, TFE3, LMBR1, PRRT4, KIF20B, LHX2, HPS6, MCPH1, USP12, KRT18, TOP6BL, C20orf203, TMEM65, TM9SF4, WDR37, CLMP, ZNF134, HS3ST2, PACSIN2, CALML3, PIP4P1, MEAK7, PABPC1L2A, KLHDC2, MBTPS1, ATP23, RNF24, LDHC, ACVR1B, CHD3, TOP1, REXO5, SFXN2, TESC, GIT2, ASXL3, ZNF592, SLIT1, IRGQ, PLCB4, SCARB1, PDE1B, CSNK1G1, ARG2, PIP5K1B, SYT1, ZNF843, EN2, CAMKK1, ADRA1D, EIF5AL1, SLC25A25, PUS7L, NTHL1, IPO4, LPIN2, MOCS3, HCN2, PIP5KL1, POLR3B, KATNAL1, PTGR3, SIM2, CCNF, GNAS, CA12, ZNF875, WDR25, C10orf95, PLK5, ZNF675, SYBU, PRIM1, GRK2, CORO1C, MOV10L1, DEAF1, TM6SF1, SPTAN1, NETO1, ZFP64, ALG8, ZC3H12B, BRINP1, ZXDB, BLOC1S3, MAP1A, ZNF324B, CARNMT1, ZDHHC21, BORCS5, JPH4, SLC12A1, CELF5, SRSF6, SCAF1, GATD1, IFT38, TESK1, MIP, B9D1, RASGRF1, ALG11, GRIN2D, OPCML, EXOC6, EXTL3, SNX32, CSNK2A2, P3H3, AKAP1, ZDHHC5, ZPR1, UBOX5, EIF2AK4, SPRN, COPB1, KRAS, RCCD1, WDR44, GNA11, ENTREP2, REX1BD, OAT, ZWINT, ELAVL1, AMER1, PNCK, ALKBH4, SPATA7, ACYP1, STMN3, GABRG3, SPNS2, TBC1D8B, HAS3, CYP27B1, ANKS1B, KPNA2, FGF17, OXGR1, NEU3, PABPC1L2B, IPO7, PNPLA7, TMEM143, TNK1, DNAJC24, TRIM37, CCN3, RIC8B, VPREB3, CORO6, PLPP6, RAB3A, ADAMTS8, RNF128, RAP2A, LIG3, CSTF1, BCR, PRKACA, CABLES2, NCS1, SLC35E1, RASGEF1A, SORCS3, PTGIS, GRAMD1B, ACTR1A, TSC22D3, DNAL4, GATD3, NECAB3, RSPO2, SYT13, DBNDD1, TTC19, SLK, RTN3, ATP6V0C, SACK1D, TAB3, ALPK3, PLEKHA2, SGSH, ANKLE2, ATXN7L3B, RNF6, DUOX2, TNFSF9, CDH22, SPRING1, FAM110A, JMJD6, SEC61A2, CDK8, RNMT, B3GLCT, SLC25A32, DPCD, ZW10, LIN7B, NOPCHAP1, NELL2, USP25, YWHAB, TUBG2, ZNF689, GSG1, FTO, GAL3ST3, TDP1, HSPA8, UBASH3B, CHTF8, INSM2, SCYL1, PPTC7, NPHS1, AP3D1, SCML2, NCBP1, DOLK, BCL7A, CYP26A1, EEF2, GID8, PLCB1, PNOC, ADISSP, GLOD4, KIF23, PPP2R2D, KSR2, FAM171A1, NTRK3, RBFA, VPS18, NPTX1, CYTH2, TMX4, APBB1, ANKRD27, FLRT3, YJEFN3, PABIR1, CRABP1, SLC2A6, TIPE1, ZNF529, CALR, DUSP3, MZT1, KPNB1, FAM161B, FXYD7, ATP8A2, POLE, GNG13, GTSE1, PTER, KLF5, ADAMTSL2, ARHGEF25, JSRP1, MAPK8IP3, CFAP119, PTPRS, ZNF28, PDCD7, TAMALIN, PTPRA, ELAC2, RUNX1T1, USP5, HEMK2
Column: elife-70779-fig8-data2.xlsx-Raw_enrichment_results-Unnamed_150
Caption: of the adjusted p-value of each term. See also Figure 8—source data 1 and **Figure 8—source data 2**  Enrichment results of the genes in the consensus module (colored ‘turquoise’)

Paper: PMC9005191 (part 17 of 167)
